Paper: PMC11067709
Source: Rummagene, which extracts columns of genes from supplementary tables. Genes are given as human symbols even where the study used another organism, and not in the table's order.

Column: CTS-17-e13798-s001.docx-1-Transporter_1
Genes (7): SLCO1B3 SLC47A1 SLC15A2 ABCG2 SLC47A2 SLCO1B1 SLC22A8
